Paper: PMC5647037
Source: Rummagene, which extracts columns of genes from supplementary tables. Genes are given as human symbols even where the study used another organism, and not in the table's order.

Column: mmr-16-04-4685.nxml--Node
Caption: metallopeptidase inhibitor 1 (degree, 22), integrin subunit β1 (degree, 21) and clusterin (degree, 19; **Table III**)  Top 30 genes with high node degrees in protein-protein interaction networkIL6PTPRCSTAT1MMP9SYKCCR7FN1TIMP1ITGB1CLUFOXO1CD2CD44CDKN1AIL2RBIL7RC3CTLA4GZMBATF3CTSBCXCL10CXCL13JAK1PIK3CGPLCG2PRKCBCCL5CD79BCXCL9
Genes (30): CXCL13, TIMP1, FOXO1, FN1, CXCL10, PLCG2, CCR7, IL7R, C3, IL6, SYK, IL2RB, CD79B, CXCL9, CLU, CD44, CTSB, JAK1, PIK3CG, GZMB, STAT1, MMP9, CCL5, CTLA4, ITGB1, CD2, ATF3, CDKN1A, PRKCB, PTPRC
